Paper: PMC11794132 (part 1 of 2)
Gene lists read by software from the paper's tables and supplementary files (Rummagene). Names were converted to human gene symbols, whatever the organism studied; row order is not kept.

Column: 41375_2024_2473_MOESM3_ESM.pdf-0-IGFBP5
Genes (38): ARPP21, CD7, CDCA7, CLSPN, DNMT1, DNTT, DUT, GINS2, H1-3, H1-5, H4C3, HELLS, HSP90AB1, HSPD1, KDM5B, LTB, MCM3, MCM4, MCM5, MCM6, MCM7, MDM4, MSH6, MXD4, MZB1, NASP, PAICS, PCNA, PNISR, PNRC1, PRMT7, RCBTB2, RRM2, TUBA1B, TUBB, TYMS, UHRF1, UNG

Column: 41375_2024_2473_MOESM3_ESM.pdf-1-H1-2
Genes (42): ARL6IP1, ASPM, ATAD2, BIRC5, CCNB1, CD52, CDC20, CENPF, DUT, EMP3, H2AC20, H2AX, H2AZ1, HDGF, HMGB1, HMGB2, HMGN2, HMMR, HNRNPA2B1, HNRNPM, KLF2, KLF6, LDHA, LGALS1, LTB, MKI67, NUCKS1, PCLAF, PCNA, PRR11, PTMS, PTPRC, PTTG1, S100A10, S100A4, SH3BGRL3, SH3BP5, TMSB4X, TOP2A, TXNIP, TYMS, UBE2S

Column: 41375_2024_2473_MOESM3_ESM.pdf-2-ARL4C
Genes (33): APOE, ARL6IP1, ASPM, CCNB1, CD44, CENPE, CENPF, DLGAP5, FOS, GTSE1, H2AC25, H4C3, HCST, HMGB2, HPR, JUNB, KLRB1, KPNA2, LGALS3, MKI67, PTTG1, RIPOR2, S100A11, S100A6, TMSB10, TOP2A, TPX2, TUBA1B, TUBA1C, TUBB, TUBB4B, UBE2C, UBE2S

Column: 41375_2024_2473_MOESM3_ESM.pdf-3-S100A9
Genes (16): C14orf119, CEBPE, CFLAR, CREG1, CST7, FTH1, GLUL, MAFB, PLEK, PLIN2, PTPRC, RAB27A, RAP1B, RFLNB, SERPINB1, VAT1

Column: 41375_2024_2473_MOESM4_ESM.pdf-0-LTB
Genes (49): ACAP1, AHNAK, ANXA1, ARL4C, ATM, B2M, CALM1, CD27, CD44, CD52, CIRBP, CNN2, CRIP1, DOK2, EMP3, ETS1, FLNA, FOS, GPSM3, GZMM, HCST, HLA-B, HLA-E, KLF2, KLF6, KLRB1, LGALS1, LIMD2, MBP, MTURN, N4BP2L2, PCDH10, PCSK7, PI16, PNRC1, PPP1R15A, PTPRC, RIPOR2, S100A10, S100A4, SH3BGRL3, SH3BP5, STK4, TLE5, TMSB10, TPST2, TXNIP, UCP2, VIM

Column: 41375_2024_2473_MOESM4_ESM.pdf-1-PGM2L1
Genes (52): AHI1, ANTKMT, ANXA2, ARAP2, CASP8, CD37, CD84, CDC42, CDKN2D, CLEC2D, DUSP1, EVL, EZR, FMNL1, FNBP1, FOSB, GLG1, HLA-A, HLA-C, IKZF1, IL32, ISG20, ITM2B, JUND, KLF13, LAPTM5, LST1, MDM4, MED13L, MSN, MYL12A, MYO1G, PLAC8, PRKCB, RAB37, RAP1B, RAP2B, RCBTB2, RGCC, RORB, RSRP1, SARAF, SCN3A, SF1, SKAP1, STK17B, TAGLN2, TIMP1, TRAF3IP3, TSC22D3, TUBA1A, YWHAZ

Column: 41375_2024_2473_MOESM4_ESM.pdf-2-GUK1
Genes (49): AAK1, ABLIM1, ADD3, ADGRG1, AKAP13, ANKRD12, ANKRD44, BIN1, BTG1, BTG2, CD48, CD53, CORO1A, DDX17, DMBT1, EIF1, ELOVL4, ETFDH, FGR, GCC2, HDAC7, ICAM3, IFITM2, KAT6B, KDM5B, LPAR6, LRRFIP1, MT-CO1, MYADM, NCOR2, NINJ1, ORMDL1, PGGHG, PNISR, PTGER4, RHOH, S1PR1, SBK1, SP110, TBC1D10C, TCF7L2, TNRC6B, TNRC6C, TRIB2, UBC, YPEL5, ZBTB7A, ZFP36L2, ZNF683

Column: 41375_2024_2473_MOESM4_ESM.pdf-3-MYH9
Genes (49): AKNA, ANKRD13D, ANXA6, ARHGAP30, ARHGEF1, BBLN, BIN2, C16orf54, CAST, CCNL1, CD3E, CD79A, CFLAR, CRBN, CREBRF, CST7, CTSC, DAZAP2, DDX6, IER2, JAK1, LAT, LCP2, MECP2, MT-ATP6, NFATC3, NHLRC3, NKG7, NKTR, PLEC, PLEKHF1, POU2F2, PRMT7, PRR7, PTPN7, RNF125, RNF213, SCAI, SLC2A3, SPTBN1, STK10, SYTL1, TIAM1, TMC6, TPM3, TTC14, VAMP2, VCL, YIPF4

Column: 41375_2024_2473_MOESM4_ESM.pdf-4-RASGRP2
Genes (46): ACAP2, ARGLU1, ARHGAP25, ARHGAP45, ARRB2, BAZ2B, BIRC3, CCDC57, CD2, CDC42SE2, CDK13, CELF2, CHURC1, DUSP2, DYRK2, ELF1, EPC1, FOXP1, GRK6, IQGAP1, KLHL24, KMT2C, KRT1, MT-CO3, NCOA7, ODF2L, OPTN, ORAI2, PAXX, PRMT2, PTGDR2, R3HDM4, RCSD1, REL, RFLNB, RNPEPL1, SEPTIN9, SP100, STAG3, SYF2, TAPBP, TGOLN2, TLE4, TNFAIP8, TTC24, ZBTB20

Column: 41375_2024_2473_MOESM4_ESM.pdf-5-FXYD5
Genes (51): ANXA11, APOBEC3G, ATP2B4, BACH2, BCL11B, CCM2, CDC42SE1, DIAPH1, DRAP1, DSTN, EID1, GMFG, IL16, JAK3, JUN, KCNAB2, KMT2E, LAMTOR4, MBD5, MED10, MLLT6, MT-CO2, MT-ND3, MXD4, NME3, NT5C, OGA, PBXIP1, PIK3C2B, PLP2, PPP2R5C, RAC2, RASSF5, RBM4, RBMS1, RCAN3, RICTOR, SCFD1, SELL, SELPLG, SIGIRR, SNX14, ST3GAL1, SYNRG, THEMIS, TMBIM4, TMC8, TRIM38, TSPAN2, YPEL1, ZC3HAV1

Column: 41375_2024_2473_MOESM4_ESM.pdf-6-FCGRT
Genes (47): ACTR2, ADCY7, AQP3, ARL6IP5, ATP6V1G1, BAZ2A, BCL9L, CD226, CHD2, CITED2, CTSW, CYLD, DGKA, ERICH1, FAM89B, FBRS, GCSAML, GSTK1, IDS, INPP4A, ITGAL, KCNA3, KRT2, LCK, LRP10, MAPRE2, MMP24OS, MT-CYB, NCKAP1L, NDST3, PDE3B, PDLIM2, POMT1, PTEN, PTPN22, RASAL3, SLFN5, SP140L, SPN, SPOCK2, SYNJ2, TCF25, TCF7, TOB1, WASF2, WDR26, ZFP36

Column: 41375_2024_2473_MOESM6_ESM.pdf-0-CD44; 41375_2024_2473_MOESM6_ESM.pdf-0-CD44_1
Genes (48): ANKRD12, ARAP2, ARID5A, B2M, BCL3, BHLHE40, CDKN2D, EEF1D, EIF1, EMP3, EZR, FLT1, FTH1, FTL, FXYD5, GNA15, H3-3B, HLA-B, HLA-C, HLA-E, IER2, IFITM1, IRF9, JUND, KHDRBS3, KLF6, LIMD2, LRRFIP1, METRNL, MX1, NFKB1, PGK1, PNRC1, PRKX, RBM17, RBM3, RELB, RGS16, RNF125, RPL30, S100A10, SH3BGRL3, STK17B, TLX3, TPM4, TPT1, UBC, YWHAZ

Column: 41375_2024_2473_MOESM6_ESM.pdf-1-REL; 41375_2024_2473_MOESM6_ESM.pdf-1-REL_1
Genes (50): ADARB2, AREG, CDC42, CDV3, CLIC1, CTSW, CXCL8, DDX3X, ECE1, EIF4G2, EML4, ETS2, FAM177A1, HIF1A, IER3, IL2RA, IL4R, IRF1, JUNB, KLF10, LMBR1, MAFB, MAL, MAP3K8, NEU4, OASL, PABPC1, PDP1, PELI1, PHLDA1, PIK3R1, PLAU, PRNP, RAB22A, RBM38, RBM39, RHOU, S100A11, S100A4, S1PR1, SAT1, SH3BP5, SKIL, SYAP1, TMSB10, TPM3, TRAF4, TWIST1, UPP1, VIM

Column: 41375_2024_2473_MOESM6_ESM.pdf-2-IDS; 41375_2024_2473_MOESM6_ESM.pdf-2-IDS_1
Genes (52): ACTB, ARF6, ARHGDIA, ARL4C, ARPC5L, ATP2B1, BZW1, CALM1, CD69, CD7, CLEC2B, CMPK2, CRYBG1, CSF3R, CTDP1, DENND3, DNAJB6, EIF5, GLS, GNA13, GUK1, GYPC, HBEGF, HCST, HLA-A, IFIT3, IRF7, KLF2, KMT2E, LAPTM4A, LCP2, LY6E, NAMPT, NINJ1, OSGIN2, OTULINL, PLEKHB2, PPP1R15A, PPP1R16B, RALA, RAP2B, RASGRP1, SARAF, SBDS, STK17A, STT3B, TLE3, TNFAIP3, TRIB2, TRIM24, YBX3, ZNFX1

Column: 41375_2024_2473_MOESM6_ESM.pdf-3-FLT3LG; 41375_2024_2473_MOESM6_ESM.pdf-3-FLT3LG_1
Genes (53): ABCG1, ADAM19, ARID4B, ATP6V0C, CDK13, CIRBP, CMTM3, DDX5, EFHD2, ELF1, EPHB6, FNBP1, FOSL2, GNAS, HSH2D, IL15RA, ITM2A, ITM2B, ITPRID2, JARID2, KDM5B, KDSR, KLF13, LTB, LUZP1, MT2A, MYADM, MYL12A, N4BP1, NACA, NR1H2, NR4A2, OSM, PIM3, RAB8B, RB1CC1, RNF145, RPL21, RPL36AL, SACS, SF1, SH2D1A, SOCS1, SOD2, SPSB1, STAT3, STRAP, UBALD2, UBE2D3, USP12, USP15, ZC3HAV1, ZFAND5

Column: 41375_2024_2473_MOESM6_ESM.pdf-4-MOB3A; 41375_2024_2473_MOESM6_ESM.pdf-4-MOB3A_1
Genes (53): ARID3B, BACH1, BBLN, BCL2L11, CCNL1, CHST11, CSRNP1, EIF1B, EPC1, EPC2, FAM133B, FCGRT, GADD45B, GNG2, HEBP2, IFIT2, IFIT5, IRF2BP2, KHDRBS1, LAP3, LEPROTL1, MIDN, NDUFV2, NOP53, OAS3, OSER1, PIM1, RASA2, RNF168, RNMT, RPS26, RPS27, RSAD2, RUNX3, RYBP, SAMD9, SH3GL1, SLC1A5, SLC39A8, SLC7A5, SMURF2, STAT1, SUCO, SUGT1, TBCB, TFE3, TNFSF10, TOX, TRAM1, USP16, UXS1, XBP1, ZCCHC2

Column: 41375_2024_2473_MOESM6_ESM.pdf-5-SMAP2; 41375_2024_2473_MOESM6_ESM.pdf-5-SMAP2_1
Genes (50): ADNP2, ANXA1, B4GALT1, BCL11B, C12orf75, CCDC69, CDK17, CDS2, CHCHD2, CHCHD7, CISH, CMTM6, COX4I1, CYTH1, DDAH2, FAU, FOS, GALNT6, GATA3, H1-4, IKZF1, IRF2BPL, JAK3, KRAS, KRT10, MEX3C, OPTN, PARP8, PCGF1, PLEC, PLP2, PPP4R3A, RHOF, SELENOK, SFPQ, SHFL, SIK3, SLC15A4, SLC7A1, SP100, SPRY1, ST3GAL1, SYNJ2, TRIM25, UBE2D2, UBL3, UBR5, VPS37B, ZBTB10, ZFP36

Column: 41375_2024_2473_MOESM6_ESM.pdf-6-MT-ND2; 41375_2024_2473_MOESM6_ESM.pdf-6-MT-ND2_1
Genes (50): ANP32B, AP2M1, ARFGEF1, ASB8, CD47, DNTT, GABARAP, GAPDH, GSTP1, GTPBP4, HNRNPA0, HSPB1, IMPDH2, MACF1, MZB1, NIPBL, NR3C1, OAZ1, PEBP1, PFN1, PLSCR1, POLR1F, PPIA, PTCRA, PTMS, RAC2, RACK1, RHOH, RPL26, RPL28, RPL41, RPL7A, RPLP0, RPS18, RPS2, RPS3, RPS5, RPS8, RPSA, SELL, SLC29A1, SLC3A2, SOCS2, SPTBN1, STMN1, TPI1, TSC22D3, TUBA1B, TUBB, YWHAB

Column: 41375_2024_2473_MOESM6_ESM.pdf-7-LSM4; 41375_2024_2473_MOESM6_ESM.pdf-7-LSM4_1
Genes (53): ATP5F1D, ATP5MC2, BANF1, BRK1, C1QBP, CAT, CCT3, CCT7, CFTR, CLNS1A, CRIP1, DDIT4, DEK, DUT, ECH1, FDFT1, FKBP1A, H1-0, HMGB2, HMGN2, MCM3, MCM7, MEA1, MEST, MIF, MPST, NASP, NEDD8, NME2, NPM1, PCBP2, PHB2, POLR2E, PPP1CA, RNASEH2B, RPA3, RPL15, RPL37A, RPLP1, RPS23, SELENOW, SERF2, SLC25A5, SNRPA, SSRP1, TAGLN2, TALDO1, TRAPPC1, TYMS, UHRF1, UQCR10, XRCC5, ZFP36L2

Column: 41375_2024_2473_MOESM6_ESM.pdf-8-XG; 41375_2024_2473_MOESM6_ESM.pdf-8-XG_1
Genes (53): AHCY, ANXA6, AP2S1, APBB1IP, APEX1, ATP5PO, CDK2AP2, CDK4, CORO1A, COX7C, DBI, DDX17, DYNLL1, ENO1, FADS3, FKBP5, GFUS, HCLS1, HINT2, HP1BP3, HSPD1, IL2RG, LAGE3, MCM5, NDUFB11, NDUFS8, NUCKS1, PARP1, PCLAF, PHB1, POLD2, PPM1G, PSMB6, PSMD4, PTOV1, RAD23A, RPL10A, RPL18A, RPL31, RPL36A, RPS14, RUVBL2, SAP30, TAF15, TKT, TLN1, TMEM14C, TRIM28, TRMT112, TSC22D4, TUFM, UCP2, VAMP8

Column: 41375_2024_2473_MOESM6_ESM.pdf-9-PSME1; 41375_2024_2473_MOESM6_ESM.pdf-9-PSME1_1
Genes (52): ADA, AKR7A2, ANAPC16, ANP32A, ARPC1B, ARPP21, ATP5PD, CDT1, CENPU, CNPY3, COMT, COPS6, CSNK2B, DDX46, DNMT1, ECHS1, EDF1, EEF1B2, EEF1G, EIF4A1, ETFA, EVL, FBL, FDPS, GAS2, HSP90AB1, IDH2, LUC7L3, MDH1, METTL26, MPP1, NAA38, NCF4, NDUFA11, NME4, PHPT1, PRDX3, PRKDC, PSIP1, PSMA5, PYCR2, RCSD1, RPL10, RPL13, RPL14, RPL3, RPL4, RPS15, SNRPD2, SOD1, TMEM258, UQCRC1

Column: 41375_2024_2473_MOESM6_ESM.pdf-10-RPS4X; 41375_2024_2473_MOESM6_ESM.pdf-10-RPS4X_1
Genes (53): ACADVL, AKR1A1, ANKRD1, ATP5IF1, ATP5MF, BUB3, CAPZB, CCDC138, CCND2, CLTA, CSTB, DARS1, DMAC1, FKBP3, HADH, HES4, HNRNPR, ITPR2, KLHDC3, LDHB, MRPS24, MRPS26, MRPS34, NDUFV1, NSG1, NUCB2, OSTC, PGLS, PNKD, POLR2L, PRDX6, PRMT1, PRR13, PSMA2, PSMB2, PSME2, RMI2, RNASEK, RPL29, SELPLG, SHMT2, SMARCB1, SNRPE, ST13, TBCA, TECR, TFDP2, THYN1, TMEM131L, TMUB1, TSC22D1, TSPO, UQCRQ

Column: 41375_2024_2473_MOESM6_ESM.pdf-11-PSMB10; 41375_2024_2473_MOESM6_ESM.pdf-11-PSMB10_1
Genes (51): ATP5MC1, ATP5MC3, CBX5, CCND3, CCT4, CENPX, CKS2, CPNE1, DAD1, DBNDD2, DYNC2I2, EIF2S3, EIF4A2, FERMT3, GRHPR, GSDMD, ITGAE, ITM2C, KDELR1, LCK, MAP1A, MGST3, MKI67, MRPL11, MRPS18B, MYL6B, NDUFB10, PABPN1, PAXX, PDCD5, PIN1, PLIN3, PPA1, PSMA6, PSMB3, RBMX, RNF5, RPL22L1, RPL35, RPS6, SDHC, SMC1A, SNX17, SPCS2, SSBP4, TMPO, TXNDC17, WDR54, YIF1B, YWHAE, ZWINT

Column: 41375_2024_2473_MOESM6_ESM.pdf-12-SAE1; 41375_2024_2473_MOESM6_ESM.pdf-12-SAE1_1
Genes (52): ARRB2, ATIC, ATRX, CFH, CKS1B, COX5B, CUEDC2, DCTPP1, DCXR, DDX39B, ETFB, GADD45GIP1, HPRT1, INO80E, LAMTOR2, MLLT11, MRPL34, MRPL38, MRPL57, MZT2A, NDUFA7, NME1, NONO, NUDT1, NUSAP1, OCIAD1, PAFAH1B3, PARK7, PDAP1, PIH1D1, POLR3GL, PRDX1, PSMC5, PXMP2, RAN, RPN2, RPS12, RPS25, RPS3A, SCCPDH, SCP2, SEPTIN6, SHQ1, SMOX, SND1, TCF7, TM7SF3, TMEM106C, TMEM256, TRAF3IP3, WAS, XRCC6

Column: 41375_2024_2473_MOESM6_ESM.pdf-13-FEN1; 41375_2024_2473_MOESM6_ESM.pdf-13-FEN1_1
Genes (52): ACADM, ACAP1, AK2, AKR1B1, ARL2, ATP6V0E2, CDCA7, CENPF, COMMD4, COX6B1, CTBP1, CUTA, DNAJC8, GDI2, GSS, H2AZ1, HMGN3, HSPA8, LMNB1, MAP2K2, MCM2, MGMT, MRPL14, MRPS21, NAP1L4, NDUFB2, NDUFB8, NRDC, NUDC, POLD4, POLR2G, PRPS2, PSMB8, PYCARD, RBBP4, SEC13, SF3B2, SMC2, SMC3, SMPD3, SNRNP70, SORBS3, SRP9, STOML2, TCF25, THRAP3, TK1, UBA1, UBXN1, UFC1, UQCC2, UROD

Column: 41375_2024_2473_MOESM6_ESM.pdf-14-MRPL52; 41375_2024_2473_MOESM6_ESM.pdf-14-MRPL52_1
Genes (52): ACYP1, AP1S1, ARPC3, ARPC4, ATP5F1A, BABAM1, BAX, BEX3, CALR, CAPG, CDCA7L, CENPW, CHCHD3, CLPP, CMTM7, CR2, DCAF7, DDT, EIF4B, EIF4EBP1, EPRS1, ERP29, ESD, FKBP8, GABARAPL2, GALNT2, GPI, GXYLT2, HNRNPF, ITGA4, MAD2L1, MDH2, MPG, NDUFA13, NDUFB3, NDUFB4, NPPC, PDCD6, PFKL, PGD, PPP2R1A, PSMA4, RBBP7, RNF167, RPL19, RPN1, RTRAF, SMIM3, SRM, TMEM230, UBE2L6, UBL7

Column: 41375_2024_2473_MOESM6_ESM.pdf-15-RPL23A; 41375_2024_2473_MOESM6_ESM.pdf-15-RPL23A_1
Genes (51): ACBD6, ANAPC5, ATP5PF, BCKDHA, BIN2, CARHSP1, CBX1, CCDC167, CD1B, CIAO2A, CNPY2, CNTLN, COA3, COX5A, DHFR, DHRS4, DTYMK, EIF3G, FAM111A, HDAC1, HDGF, HES1, HNRNPK, IK, LSM7, LTA4H, MRPL16, NSD3, NUDT8, PCM1, PHGDH, PLEKHJ1, POLR2I, PPP1R14B, PPP2R3B, PSMB4, PSMD3, PSMD8, QTRT1, RAB13, RAD50, RPS21, SDHA, SEPTIN11, TOMM7, TPGS2, UBE2C, UNG, UQCR11, VAMP2, WASHC3

Column: 41375_2024_2473_MOESM6_ESM.pdf-16-POLR2H; 41375_2024_2473_MOESM6_ESM.pdf-16-POLR2H_1
Genes (51): ADH5, AP1G2, BIRC5, CD320, CENPM, COMMD1, COX14, COX8A, CYSLTR2, CZIB, DECR1, GGCT, GMPS, GPSM3, HDGFL2, HMGB1, HSPE1, IL7R, KIF22, KXD1, NUBP2, NUTF2, OLA1, PCMT1, PCNA, PLAC8, PSMA1, PSMC3, RABL6, RGS10, RNASEH2A, RPA1, RPL18, RPL22, RRM1, SELENOH, SEPTIN1, SH3BGRL, SMDT1, SMS, SNRPF, STMP1, STUB1, SUMF2, TBCD, TBXAS1, TCEA2, TPX2, TRIM47, UBA2, VPS51

Column: 41375_2024_2473_MOESM6_ESM.pdf-17-MRPS15; 41375_2024_2473_MOESM6_ESM.pdf-17-MRPS15_1
Genes (50): ABHD17A, AIP, ARHGEF1, ARL6IP5, BAZ1B, CACYBP, CAMK4, CD3G, COX11, DNAJC9, DPM2, EEF1A1, EIF3D, ELP5, FARSA, FIS1, FPGS, GINS2, GOT2, GSTK1, HAUS4, HELLS, HIVEP3, HNRNPA2B1, HSD17B11, KIFC1, MACROH2A1, NMRAL1, NRM, PA2G4, PAICS, PNISR, PNN, POLE4, REX1BD, RPL27A, RPL6, SKIC8, SLC25A11, SNX3, STK25, SUCLG1, TACC3, TCEAL4, TPR, TTC3, TWF2, VAT1, VPS28, ZNHIT1

Column: 41375_2024_2473_MOESM6_ESM.pdf-18-HADHA; 41375_2024_2473_MOESM6_ESM.pdf-18-HADHA_1
Genes (51): ANAPC11, AP1M1, ATP6V1F, BOP1, CAPN1, CCT8, CHMP4A, CHURC1, COMMD3, CPNE3, CPSF6, CSTPP1, DAP3, DHRS4L2, ETHE1, EXOSC5, EZH2, FHIT, G6PD, GLO1, GNPDA1, GUSB, HAUS1, HAX1, ILK, IMMT, JTB, LAMTOR1, LARS1, MICOS10, NDUFA8, NENF, NUDCD2, PGP, PKMYT1, POP5, PRPSAP1, PSMF1, PYURF, RFXANK, RRM2, RUVBL1, SIT1, SIVA1, THOC3, THOC6, TIMM13, TSPAN3, TSPAN7, TSTD1, VKORC1

Column: 41375_2024_2473_MOESM6_ESM.pdf-19-SYK; 41375_2024_2473_MOESM6_ESM.pdf-19-SYK_1
Genes (53): ACAT2, ANXA11, ARGLU1, ARPC5, ASF1B, ATP2A3, ATP5MK, ATPAF1, BCAP31, CCDC124, CCT6A, CDC20, CENPK, CNTRL, COPZ1, DDB1, DNPH1, DPM3, FBXW5, FUZ, GTF2I, H1-5, HIRIP3, HNRNPUL2, HSD17B10, HYI, IDH3G, IFT25, MIS18BP1, MPLKIP, MRPL18, MRPL37, MYO7B, NDUFAF3, NDUFS5, NDUFS6, NIPSNAP1, PDIA6, PSMB9, PSMD13, PTTG1, RANGRF, RPAIN, RPS9, SAC3D1, STMN3, TASP1, THAP4, TMIGD2, TXN2, VDAC3, WDR18, XRCC1

Column: 41375_2024_2473_MOESM6_ESM.pdf-20-SPSB3; 41375_2024_2473_MOESM6_ESM.pdf-20-SPSB3_1
Genes (52): ATRAID, ATXN10, AURKB, BAD, BRD8, CCNB2, CD53, CDCA8, CDIPT, CHCHD1, CHD4, CTNNBL1, CXCR4, DENND2D, DGUOK, DPP7, EIF2AK1, ERI3, EXOSC8, GTF2A2, HDLBP, HSBP1, INTS11, MAD2L2, MCM6, MRPL51, MRPS16, MSRB2, MT-CO3, N4BP2L2, NAP1L1, NDUFS2, PIN4, PKN1, PPP1R7, RHOC, RNF187, RPL12, RUFY3, SCN2A, SERBP1, SKP1, SNRNP25, SNW1, SSNA1, STN1, STX10, TMEM14B, TMEM42, TOMM6, TTC19, TUBB4B

Column: 41375_2024_2473_MOESM6_ESM.pdf-21-PLXND1; 41375_2024_2473_MOESM6_ESM.pdf-21-PLXND1_1
Genes (51): AAAS, ACAA1, AK3, APIP, APRT, ASPM, BCL7C, BDH1, BOLA3, CALM3, CCT5, CD4, CDKN1B, CLSPN, COASY, DGCR6L, DHPS, DYNLT2B, EIF3I, FKBP4, FLOT2, HDDC2, HMGA1, HNRNPAB, HNRNPM, HPF1, IVD, JOSD2, LSM2, LSM5, METTL17, MRPL12, MRPL24, MSH6, NDUFS7, NHP2, NSD2, PAGR1, PDE6D, PDLIM2, POLR1H, REPIN1, RNASEH2C, SCRN2, SPI1, SPRY2, THOP1, TST, UGP2, USP1, YEATS4

Column: 41375_2024_2473_MOESM6_ESM.pdf-22-PRDX5; 41375_2024_2473_MOESM6_ESM.pdf-22-PRDX5_1
Genes (53): ACOT7, ALOX5, APOBEC3C, ATP5F1B, ATP5PB, ATP6AP1, BSPRY, CALHM6, CCDC91, CCS, CKAP5, COPB2, COQ4, DALRD3, EEF2, ERH, EXOC4, FLYWCH2, GALK1, GPS2, H3C4, HMG20B, HMGN4, HPCAL1, IAH1, ICAM2, IRF2, ITPA, LANCL1, LSM10, MAD1L1, METTL5, MFNG, MRPS12, MTHFD1, NCBP3, NDUFB5, NEIL3, NUDT5, PCBD1, PPDPF, RANBP1, RCC1, RPL5, RPUSD3, SMYD2, SSBP1, TOP2A, TRAPPC6A, UQCRH, USP48, VBP1, VRK3

Column: 41375_2024_2473_MOESM6_ESM.pdf-23-CTDSP1; 41375_2024_2473_MOESM6_ESM.pdf-23-CTDSP1_1
Genes (52): ADISSP, ARHGAP30, ATF3, BCAP29, BLK, BORCS7, CCNB1IP1, CHI3L2, CMBL, COA6, CORO1B, CYC1, DEF6, DPEP1, EIF3A, EIF3L, FAM47E, GIMAP2, HNRNPA3, HNRNPU, HPS1, ING4, LIG1, MAN1A1, MCTS1, MDFIC, MGST2, MT-CO1, MUTYH, MYG1, MZT2B, NAPRT, NFU1, PAQR4, PARD3, PDCD6IP, PMVK, POLD1, PSAP, RPS11, SCG2, SEPTIN9, SFXN4, SLBP, SNX1, SPATA13, TP53I13, TRIP11, UBE2T, ZNF32, ZNF439, ZNF738

Column: 41375_2024_2473_MOESM6_ESM.pdf-24-SLC35A4; 41375_2024_2473_MOESM6_ESM.pdf-24-SLC35A4_1
Genes (49): ABCF2, ABHD14B, AHCYL1, ARL3, ARL6IP4, ARMC10, ATAD5, BLMH, BSCL2, C1orf21, CD2, CDC37, CEP57, CHAF1A, COA1, DPP4, ERCC5, GCSAM, GTF3A, H1-3, HERC2, HNRNPDL, KATNAL1, LETMD1, MCUR1, MFAP4, MRPS27, MRPS33, NOA1, OXNAD1, PAM16, POLD3, PRMT5, PRR5, RPL32, RPS13, RPS24, SAT2, SETD7, SHARPIN, SLC25A6, SRP14, STK32C, TCAF1, TCEAL3, TRADD, TXNIP, VSIR, WDR86

Column: 41375_2024_2473_MOESM6_ESM.pdf-25-HMGN1; 41375_2024_2473_MOESM6_ESM.pdf-25-HMGN1_1
Genes (32): ARMH1, CALM2, DUSP1, EIF3F, GMFG, H4C3, HSP90AA1, JUN, MT-ATP6, MT-CO2, NME3, NUCLEOLIN, PFDN5, PTMA, RHOA, RPL13A, RPL17, RPL27, RPL36, RPL39, RPL7, RPLP2, RPS16, RPS17, RPS19, RPS28, RPS29, TLE5, TMSB4X, TUBA1A, UBB, UBL5

Column: 41375_2024_2473_MOESM7_ESM.pdf-0-CD44; 41375_2024_2473_MOESM7_ESM.pdf-0-CD44_1
Genes (45): ARL4C, BTG1, COQ7, EIF1, EMP3, ENO1, FTH1, GAPDH, GSTP1, HERPUD1, HLA-C, HMGA1, HSPD1, IL17RA, JUND, KLF2, LDHB, MIF, MT-CO1, MT-CO3, NME4, NPM1, PGPEP1, PLK3, PSMA6, RPL14, RPL23, RPL23A, RPL4, RPLP1, RPLP2, RPS16, RPS23, RPS5, SCP2, SF1, SGPP1, SH3BGRL3, SLC25A6, SNED1, SOX4, ST3GAL1, TSC22D3, TUBB2A, VAT1

Column: 41375_2024_2473_MOESM7_ESM.pdf-1-PRMT1; 41375_2024_2473_MOESM7_ESM.pdf-1-PRMT1_1
Genes (50): ADA, ALYREF, ANXA11, ARPC5, ATP5F1C, ATP5PF, BANF1, BLOC1S1, CCT7, CHI3L2, CNOT7, COX8A, DENND2D, EEF1A1, EEF1B2, EEF1G, EIF5A, ERH, GLRX, GTF2A2, H2AX, HDAC2, HMGN2, LSM4, MCM7, MRPL51, NDUFA6, OAZ1, PHB2, PHGDH, PPP1R14B, PRMT7, PSMB2, RAD23A, RBMX, RPL10A, RPL12, RPL15, RPL18A, RPL28, RPL35, RPLP0, RPS12, RPS6, SMARCE1, TCF7, TMPO, TOMM6, TYMS, UBE2L6

Column: 41375_2024_2473_MOESM7_ESM.pdf-2-ATP5PO; 41375_2024_2473_MOESM7_ESM.pdf-2-ATP5PO_1
Genes (51): ANAPC11, ANP32B, ANXA5, ARL6IP4, ATP5F1D, BABAM1, BEX3, BRK1, BST2, CCT3, CCT8, CD1E, CDK4, CNPY2, DTYMK, ECH1, EIF3F, FUNDC2, HIGD2A, HNRNPD, IMPDH2, KIF2A, MRPS24, NDUFAB1, NHP2, NME1, PARK7, PGLS, PPIA, PPP1CA, PSIP1, RANBP1, RNASEK, RPL27, RPL37A, RPL5, RPL7, RPL7A, RPL9, RPS18, SELENOW, SERBP1, SET, SF3B2, SLC25A5, SMARCC1, SNU13, SPCS2, SSRP1, STMN1, SUPT16H

Column: 41375_2024_2473_MOESM7_ESM.pdf-3-ATP5MC1; 41375_2024_2473_MOESM7_ESM.pdf-3-ATP5MC1_1
Genes (49): ABRACL, ADRM1, ATP5MC2, CAPZA1, CD1B, CKLF, COX5A, CPSF6, EIF3A, FKBP4, GPX4, HMGB2, HMGN1, HNRNPK, HTATSF1, KRTCAP2, LSM3, MAD2L2, MARCKSL1, MGST3, MYB, MZT1, NAPA, NASP, NDUFA11, NEDD8, PCBP2, PCLAF, PIH1D1, PRKDC, RACK1, RAN, RPL19, RPL27A, RPN1, RPS13, RPS21, RPSA, RSL24D1, SCCPDH, SEM1, SHKBP1, SNRNP200, TIMM13, UBALD2, UBL5, VAMP8, XRN2, YBX1

Column: 41375_2024_2473_MOESM7_ESM.pdf-4-RPS8; 41375_2024_2473_MOESM7_ESM.pdf-4-RPS8_1
Genes (51): ANP32E, CCDC88A, CCT5, CKS1B, CORO1A, COX6C, CUEDC2, DAZAP1, DCTPP1, EBNA1BP2, EIF3D, FAM32A, FBL, FKBP8, G3BP1, GDI2, GXYLT2, GYPC, HNRNPA2B1, HNRNPAB, HSP90AB1, ICAM2, ILF2, ITGAE, LAGE3, LTAP1, NREP, NUDC, NUDT8, PAFAH1B3, PGAM1, PGD, PRPF19, PUF60, RAB7A, RBM42, RNF181, RPL36, RPS11, RPS15, SKP1, SMC2, SNRPA, SNRPB, SNRPG, SRM, TBCD, TUBB, UGP2, UHRF1, ZCRB1

Column: 41375_2024_2473_MOESM7_ESM.pdf-5-HADH; 41375_2024_2473_MOESM7_ESM.pdf-5-HADH_1
Genes (49): AKR1C3, ANAPC5, AP2M1, ATP5F1A, ATP5MG, ATP5PD, C19orf53, CCDC138, CCT2, CD2, CHRAC1, COX14, DBI, DCAF7, DHPS, DNTT, DYNLL1, ERG, GPS1, GSTO1, H3-3A, IK, LBH, LSM2, MCM6, MFNG, PECAM1, PHF14, POLR1H, POLR2I, PPAN, PSMB1, PSMC3, PSMD8, RFC2, ROCK1, RPL24, RPS2, RPS4X, SMIM24, SSBP1, STOML2, TAGLN2, TFAM, TM7SF3, UQCRB, VPS28, WDR83OS, YWHAQ

Column: 41375_2024_2473_MOESM7_ESM.pdf-6-ATP5MF; 41375_2024_2473_MOESM7_ESM.pdf-6-ATP5MF_1
Genes (51): ADSL, ARRDC2, ATP5MK, BAZ1B, BSG, BUD31, CARHSP1, CAT, CD3E, CENPF, CFDP1, CLPP, COA4, CTNNBIP1, DDX54, DNMT3A, EVL, FAM120AOS, FSCN1, GADD45GIP1, GPAA1, HNRNPF, IL7R, MAGOH, MCM3, MCUR1, METTL5, MICOS10, MRPL20, MRPL57, MRPS21, NCOR1, NDUFB3, NDUFS8, NRDC, PDAP1, PKN1, POLR2F, PSMD1, PSME1, RGS9, SELENOH, SMARCC2, SMC4, SNRPE, TMEM109, TMEM243, TPGS2, UBA52, WASF2, ZMAT2

Column: 41375_2024_2473_MOESM7_ESM.pdf-7-HDAC3; 41375_2024_2473_MOESM7_ESM.pdf-7-HDAC3_1
Genes (51): AAMP, ANAPC15, ATP6V1F, BBX, BTF3, CCT6A, CDT1, CENPM, CISD3, COX5B, DCXR, DDOST, DNMT1, DPM3, FIBP, GGCT, GMFG, GMPS, H4C3, HSP90AA1, HSPB1, HSPE1, HYI, IER3IP1, LGALS3BP, LPXN, LSM12, MAD2L1, MMADHC, MRPL3, MRPL37, MYG1, NAXE, P4HB, PHB1, PPA1, PPDPF, PRR13, PSMA2, PSMC1, PTCRA, PYCR2, RPL31, SLC17A9, SNRPC, SNRPD2, SNRPF, STX16, TUBA1B, UBE2G1, UQCRQ

Column: 41375_2024_2473_MOESM7_ESM.pdf-8-SELENOF; 41375_2024_2473_MOESM7_ESM.pdf-8-SELENOF_1
Genes (51): ACIN1, ALDOA, AP3B1, CACYBP, CALM2, CCDC28B, CD38, CHD4, COMMD1, CYB5R3, DGCR6L, EIF2S2, EIF4EBP1, FADS2, FDPS, FEN1, GNA15, GSK3B, HDAC1, HPRT1, HSP90B1, IDH2, LYPLA1, MAL, MKI67, MRPL34, NABP2, PCM1, PMF1, PRDX2, PSMD4, RBCK1, REX1BD, RNF220, RPS17, RPS25, RPS26, RPS3A, RUVBL1, SEPTIN9, SF3B4, SLC25A1, SNRPA1, SNRPD1, TALDO1, TOMM40, TSPAN7, TXN2, UQCR10, UROS, VBP1

Column: 41375_2024_2473_MOESM7_ESM.pdf-9-CDK2AP2; 41375_2024_2473_MOESM7_ESM.pdf-9-CDK2AP2_1
Genes (49): AFF3, CHMP4A, CIAO3, CLNS1A, DYNC2I2, EIF2AK4, EIF3B, EIF3E, EIF4A1, EIF4EBP2, EPRS1, FAHD2A, FKBP1A, GABARAPL2, H2AZ2, H2BC12, IL4, ITGB2, LTA4H, MCM5, MTHFD1, NAA38, NDUFB2, NELFCD, NUCLEOLIN, NUTF2, OCIAD2, PFKL, PRDX6, PRPF31, SMC3, SOCS3, SRA1, SSBP4, STAG2, TAF9, TIMP2, TK1, TPRKB, TRIM44, TSEN15, TUFM, TXNDC12, UPF3A, USB1, VDAC2, XPO1, ZC3H18, ZC3H7A

Column: 41375_2024_2473_MOESM7_ESM.pdf-10-SINHCAF; 41375_2024_2473_MOESM7_ESM.pdf-10-SINHCAF_1
Genes (48): AKT2, APEX1, ATP6V0E1, BAD, BLMH, CCDC12, CCDC124, CCM2, CENPH, COX7B, CWC27, DNAJC15, ETFA, FAM111A, FYB1, GMDS, ITM2A, MLX, MMP24OS, MRPL41, MRPL52, PARL, PFDN1, POLD2, POLD4, POLR2G, PSMB7, PTPA, RBBP8, RBX1, RNF187, RPL22L1, RPS29, RRP7A, SAE1, SEPTIN1, SLIRP, SYF2, THOC7, TMSB4X, TRMT1, UBA2, UBE2E3, UQCC2, VHL, WDR18, ZBTB44, ZNF431

Column: 41375_2024_2473_MOESM7_ESM.pdf-11-KPNB1; 41375_2024_2473_MOESM7_ESM.pdf-11-KPNB1_1
Genes (14): BZW2, DEK, MCM4, MIF4GD, NDUFB4, PITHD1, RPS20, SAC3D1, SLBP, STX10, UBA6, WAPL, XTBD1, YY1AP1

Column: 41375_2024_2473_MOESM8_ESM.pdf-0-CD44; 41375_2024_2473_MOESM8_ESM.pdf-0-CD44_1
Genes (44): AQP3, ARL4C, B2M, CD3E, CD52, CD7, CD79A, CLIC3, DDIT4, EMP3, EVL, FCGRT, FUT7, HCST, HLA-A, HLA-B, HLA-C, HLA-E, HOMER3, IER2, IFITM2, ITGA6, ITGB7, JUNB, KLF2, KLRB1, LIMD2, LTB, MBP, PI16, PTPRC, RETN, RIPOR2, SELL, SEPTIN9, SH3BGRL3, SH3BP5, STK17B, THEMIS, TIAM1, TLE5, TMSB10, TXNIP, ULK2

Column: 41375_2024_2473_MOESM8_ESM.pdf-1-PNRC1; 41375_2024_2473_MOESM8_ESM.pdf-1-PNRC1_1
Genes (48): ATM, CD2, CDKN2D, COL6A2, DDX5, ELOVL4, EPB41, ETS1, FTH1, FXYD7, GAPDH, GSTP1, HSP90AB1, IFITM1, IL32, IL7R, LEF1, LIME1, LPGAT1, LSP1, LY9, MIF, MYOM2, NKG7, PARP12, PARP8, PFDN5, PPM1M, PTMA, RAB29, RAB37, RAC2, RPLP0, RPLP1, RPS2, RSRP1, S100A6, SGTB, SIT1, SMIM29, SPOCK2, SYNRG, TBC1D10C, TC2N, TCF7, TMEM63A, TRAF3IP3, ZBTB20

Column: 41375_2024_2473_MOESM8_ESM.pdf-2-TUBA1B; 41375_2024_2473_MOESM8_ESM.pdf-2-TUBA1B_1
Genes (48): ACTG1, ATP5F1B, ATP5MC1, ATP5PF, BAZ1B, CALR, CD99, CDK6, COX5A, EEF1B2, ENO1, FABP5, GLUL, GNA15, H2AZ1, HINT1, HNRNPA1, HSPD1, HSPE1, IGLL1, ITM2A, LYL1, MCM7, MDH1, MRPL51, MT2A, NME1, NPM1, PCLAF, PGD, PPA1, PPIA, PPP1R14B, RANBP1, RPA3, RPL10A, RPL35, RPL7A, RPS17, RPS18, RPSA, RTRAF, SEM1, SNRPB, SRSF7, STMN1, TUBB, TYMS

Column: 41375_2024_2473_MOESM8_ESM.pdf-3-ACTB; 41375_2024_2473_MOESM8_ESM.pdf-3-ACTB_1
Genes (48): AHCY, AKR1B1, C12orf57, CCT3, CCT6A, CDT1, CFL1, DCTPP1, DNMT1, EIF3B, ENSA, FDPS, GNG5, HMGN2, HNRNPAB, HSPA5, IGFBP2, IMPDH2, JPT1, LDHA, LMNB1, MCM3, MCM5, NENF, NHP2, NOP56, NUDC, PA2G4, PAFAH1B3, PEBP1, PHB1, POLR1H, POLR2E, RBM3, RNF130, RPS11, RPS3, SLC25A3, SNRPG, SRM, TBCA, TCERG1, TESC, TOMM6, TSPAN7, TXN, VDAC1, WDR18

Column: 41375_2024_2473_MOESM8_ESM.pdf-4-TMPO; 41375_2024_2473_MOESM8_ESM.pdf-4-TMPO_1
Genes (43): ATP5PO, BANF1, CCT5, CDK4, CLEC11A, CLNS1A, COXFA4, CTHRC1, DNAJB6, EBNA1BP2, EIF4E, GTF3C6, HMGB1, HNRNPM, HSBP1, MDH2, MRPL3, NCBP2AS2, NDUFS6, PAICS, PDIA6, PPIH, PRDX6, PSMA4, RPL15, RPL27, RPL3, RPL8, RTF1, RUVBL2, SH3GLB1, SKIC8, SNRPD1, SNRPF, SNX5, SOD1, SRI, SSRP1, TMEM14C, TOP1, U2AF2, UQCRQ, ZCRB1

Column: 41375_2024_2473_MOESM8_ESM.pdf-5-PSMA6; 41375_2024_2473_MOESM8_ESM.pdf-5-PSMA6_1
Genes (47): AKR1C3, CACYBP, CCT4, CKS2, COPS6, DAZAP1, DYNC2I2, DYNLL1, EPRS1, FKBP1A, GTF3A, HMGB2, LSM4, LSM5, MAD2L1, MCM6, MRPL15, MRPL20, MRPL22, NASP, NIFK, NUCKS1, POLDIP2, POLE4, POLR2I, PRDX1, PRELID1, PRKDC, PSMA3, PSMB1, PXMP2, RAN, RHEX, RPL22, RPL28, RPN1, RPS6, SDHB, SEC13, SIVA1, SMARCC1, SND1, SNRPA, TSHR, UQCC2, USP1, VDAC3

Column: 41375_2024_2473_MOESM8_ESM.pdf-6-MRPS7; 41375_2024_2473_MOESM8_ESM.pdf-6-MRPS7_1
Genes (48): ADRM1, AKR1C1, ATG3, CBX3, CCDC47, CCDC85B, DDAH2, DOCK8, DUT, ECHS1, EIF2A, FKBP3, GART, HELLS, HINT2, HPRT1, HSP90B1, MAD2L2, NDUFB10, NDUFS8, NUDT21, NUDT3, OCIAD2, PFDN2, PRCC, PRDX2, PSMA2, PSMB3, PSME2, QPRT, RALBP1, RFC2, RPL27A, RPL36A, RPS12, RPS5, RPS8, SERF2, SRSF3, SUMO3, TFDP2, TM7SF3, TPO, TRA2B, UBE2S, VEGFB, YIF1B, YWHAE

Column: 41375_2024_2473_MOESM8_ESM.pdf-7-YWHAH; 41375_2024_2473_MOESM8_ESM.pdf-7-YWHAH_1
Genes (47): AEBP1, ANAPC11, C1orf35, CCT2, CENPX, DTYMK, EIF6, ELOVL5, ENY2, GINS2, GNB1, HAX1, HNRNPA3, LTAP1, MGST3, MRPL12, MRPS15, MRPS16, MRPS34, MT-ND5, MTCH2, NDUFB6, PFDN6, PMVK, POLD2, POMP, PTPN6, PTTG1, RPL21, RPS21, RRP7A, SAP18, SEC61G, SET, SMC3, SMDT1, SNU13, STAT5A, STIP1, TIMM13, TMEM106C, TPI1, TSPAN5, URM1, USP10, VPS72, ZWINT
